Gene lists read by software from the paper's tables and supplementary files (Rummagene). Names were converted to human gene symbols, whatever the organism studied; row order is not kept.

Genes (1644): SPPL2A, SPINT1, PDYN, PLCG2, SPRY2, SLC23A1, GH1, LIMA1, ACSS1, BAG4, CDK1, SEMA3F, PTPRD, MAGED1, SLC6A6, SELENOS, CASP7, ANK3, SRGN, ATIC, PDPK1, BST2, CFTR, MTDH, ANKRD23, ZPR1, PLOD2, ZNF451, LTBR, NIPBL, HLA-DRB4, KITLG, CDH13, PDK1, CCL1, PRF1, RDH11, CHD5, AMY1A, FAM110C, GDF9, FGF1, RRAGD, PPP1R3F, SLC1A6, TRAK2, PROX1, FOXC2, MRPS17, POLR3A, PSMD10, TNFSF4, CHRNG, TGFB2, INPP5E, CHPF, SCG3, TNFSF12, PSME2, ANGPT4, LCE1E, CRTC3, YES1, EDN3, CRHR2, BCLAF1, SLC1A4, SLC35B3, BGN, CSF3, PAK2, PRKCD, MGMT, PPP2R1A, ANXA13, CCR4, DMTN, MRC1, DUSP22, RCC1, DNAH11, PNPLA8, CPSF3, SMPD1, CPT1B, CLN3, HDAC5, OCRL, COPG1, PTPN11, GPA33, FFAR3, DDRGK1, MBD1, EMP2, ITGAV, NOL3, E2F2, CDC25A, HAND1, MTMR8, PKD2L2, CLCA2, MBD4, H3C11, CEP68, NUAK2, NPY, MARCKS, SLC10A2, STAR, RCL1, EML1, VEGFA, PTPN1, ARHGAP35, FCRL5, STRA6, KAT6B, SAXO1, SDCBP, COPS5, DPM3, WNT5A, CST11, TRAK1, GC, TERF1, CD86, CNTNAP1, GLO1, IRF3, POM121C, MTM1, FGFR4, INHBE, HSD17B10, IFT54, ADRA2C, CD244, CPLX3, MLEC, METTL15, MRPS26, RARG, ORAI1, COX7C, KLRK1, INPP4B, PRDX3, SERINC4, CD28, FBP1, BMP5, AFDN, GNGT1, NOTUM, CDC25B, DNAJB5, FOXM1, GTPBP4, GALNT3, YAP1, STC1, FGF13, EDNRA, SLITRK1, MGAT2, TGFBR1, IDH1, BRI3BP, RBBP7, H1-8, PCNA, BRAF, BABAM1, IL10, PPAT, GFRA2, RPL3, DGAT1, SUSD4, SDS, RNF126, PLA2G2A, GABRB3, PRDX1, CNR2, MACF1, RECQL5, TGFB1, RSPO2, CD63, GPC6, H4C14, RNF130, H3C4, PITX2, STK25, CNIH4, RPS6KB2, IFNB1, GSPT2, DGAT2, RRN3, SPTB, AXL, SYT9, ZYX, MRPL47, PML, PRDM7, CHM, NUP93, PIK3CG, RAB8A, MALSU1, CHEK2, NUP85, DBNL, AGBL3, NUP62, KIF13A, RAB3D, ZFPM2, ZNF253, RDX, RAB11A, CREM, SLC4A1, EPHA7, HP1BP3, TP53, OR1I1, STAT6, CDC42, LIPT2, IKBKB, C2, RCVRN, HSPD1, TTYH2, GNAQ, ARHGAP24, MYO1E, EYA1, IL13RA2, HES1, POU4F2, RPS14, SNRNP200, NLRP3, ARHGEF2, MAPK1, ASAH1, BRSK2, INO80, ABCA1, ZNF143, L1CAM, FGFR2, TRIP6, FLII, UBE2Q1, PDP1, WNT10B, BLMH, UBN1, MB, PDHX, NSD2, TAF1, MTNR1B, HDAC3, PLAGL2, IDS, GPHRA, PMAIP1, CAPNS2, APBB1IP, FZD6, SNCA, CENPA, HLA-DRB5, HYOU1, MEGF11, IL17RB, HMBS, ACOT8, PIF1, KLF10, ATP2A2, GHRL, TRAPPC11, ATP6V1A, C1QBP, ASIC2, PIK3C2G, FGD2, MAPK14, ULK2, CYP11B2, HAVCR2, C1QL1, CACNA1A, CTTN, HTR2B, IFNA17, CDK2, UBQLN1, NMUR2, CTDP1, KLF15, RASGRF2, CCND1, ACOT13, PSMD5, TLR9, GGA3, CDKN2A, PTPA, NPR3, PABPC1, OR8D4, RIGI, CLCC1, LSM2, ACER2, GABRG3, PROKR1, MMP12, PF4, NXNL2, YTHDF2, MOGAT2, MEF2C, SLC16A4, FSTL4, GDF2, OAS3, GJA8, SLC16A1, PYDC1, AVP, UGT1A10, IFT46, CATSPER2, TLK2, ATP5F1B, ZNF354A, BLOC1S1, GPAA1, CIAO2A, CCT5, PTGER3, TMEM107, KAT8, PSMB8, FLRT3, N4BP2L2, ANXA1, CHAMP1, STK39, FREM3, PIK3CB, CHRNA3, FOXO3, PIGN, PRKCA, WHAMM, CACNG5, STUB1, IGF2BP1, CACNG7, CYP27B1, LIMK2, ANG, GIP, ADAM8, ZC3H11A, HLA-B, PSMD2, TTBK1, GTF3C3, HAX1, PIK3CD, P2RX7, SYT4, KLF1, REST, LMNA, APLN, SOCS4, GNG2, PIK3R5, SHTN1, F2, IL4R, CITED2, NRXN3, OR8U3, DLX5, ASL, IFNA1, SPOCD1, TYMP, SOX9, TBP, PRPS1, LAMB1, POLR3B, WNT7A, CYP2R1, ABCA7, SYN2, DDX60, ADH7, KIZ, PROS1, CUL5, FYN, FBLN1, NETO2, ANK2, TRAF2, SPAG16, HLA-DPA1, SMARCE1, ID2, C4B, ATP2B4, PSMA3, FKBP2, SNIP1, HIF1A, TIMP1, KRT17, TMEM175, AXIN2, GOLPH3, TMOD4, FGG, RPTOR, PDZK1, FREM2, PLAAT5, RBMX2, DMPK, USP4, EDN1, GOLGB1, GAN, TLE3, WDR1, EPPIN, ACTB, CD36, ATP5MGL, HAUS6, H2AP, PLPP1, CAVIN1, SMYD1, CD81, IQCF1, REPIN1, TUBB3, GEMIN2, PDGFB, RPS25, HERC1, CYP2A6, FBXO2, CHMP2A, VDR, SLC2A10, RPA4, SLC27A1, PDGFRB, MTHFD2L, TNNC2, PPIAL4G, TAF2, PLCD3, ASAP1, PDE2A, MIS12, HUS1, TNFSF15, CALML5, GAA, CAD, FAM89B, ATP5PO, PRKAR2B, BMP4, LLGL1, SLC24A4, AMOT, GPT2, DDX54, PMM2, H1-4, TSPY1, ATP6V0A2, RHOV, LYN, KCNN2, MAPKAPK2, S100A7, IFNA21, ARPP19, MRPL1, PPP2R5A, NDUFB8, CDC25C, PCSK5, AURKC, BIK, FKTN, TRIAP1, LZIC, MAPK8, SKI, AIF1, XRCC2, C4BPA, SIN3A, H4C8, MYH11, PSMB9, FGF6, DNAJA3, ABR, UBB, ADAD1, SNX16, RAB11FIP2, OR52B6, CACNG2, DISP1, RAD50, ISY1, CCN2, MACROH2A1, TGFB1I1, IFNG, DVL1, RAD21, FOXP3, BBS1, SEMA7A, FGF4, PDE3A, EZR, OR4E2, CDKN3, ALX1, CYP11A1, MAP3K10, FABP6, ROM1, KCNAB2, HAO2, GPER1, PTPN7, SLCO1B1, ARHGEF12, EXOSC5, IL33, IFNA2, DHRS7C, CD1D, CDC20B, LRP2, PDSS1, PRC1, TUBG2, MPP1, HOXA2, NDUFS7, NF2, DDN, KLF4, TINF2, SLC19A2, CDKN1A, COLGALT1, TKT, CNTN1, PSMD13, STK3, CD207, KCNA3, C3AR1, IFNE, PPP1CA, PIK3R2, COL7A1, NCBP2, CHD3, EPGN, EMC10, RRP8, CCAR2, SOS1, FTCDNL1, SLC17A5, ESS2, PINX1, MMEL1, RPL12, PPARD, BTRC, SMARCD3, MUC20, PRR16, ARHGAP15, SH3KBP1, RET, DRD2, CTSC, GCLC, PGS1, C1QTNF12, ACAP2, B4GALNT2, BAK1, TYMS, EDNRB, PCBP2, AGPAT3, EGF, HAUS7, ACADS, PMP2, NLRC4, HSP90B1, SGCD, CRABP1, ECPAS, ITPR3, NPSR1, MCF2L, SRC, BRINP3, HADHB, SLC39A3, NECTIN2, FAS, OMG, KCNJ11, PLA2G4C, CETN2, CABP1, MRPS24, TFDP1, TIPARP, B3GAT2, KATNB1, GTF2H2C, IFNA14, BMP6, OMD, SRD5A3, TSEN54, BMP2, KRT80, TG, ERI3, NARF, PPP2CB, GTF2H5, APP, ISL1, SOD1, SLC5A7, GYG1, ABHD6, RABGEF1, SYT1, SYT17, STYK1, MAP4K2, CASQ2, NOG, CYP17A1, DAP3, CACTIN, PSAPL1, PTGS2, SIRT2, TAF9, IFT20, FSCN1, EFNB3, STAB1, SYNE2, TINAG, GMPR, NT5C3A, HOMER1, GATA1, RNF222, KAZALD1, RFC2, DHRS9, CCL19, GGH, CDKN1B, FUT8, PFN1, USH1C, EPB41L2, TUBGCP6, CCL5, HAP1, CACNB2, KIF15, DLGAP3, NR1H4, TRABD2A, FGF5, TOMM7, IL1B, PGF, CAV3, PKD2, NEUROD6, TGS1, HMGA1, ACOT2, ITLN1, ATXN3, SPIDR, NDNF, SUPV3L1, RAB1A, PTDSS1, CAMK2D, KIF2B, MICA, VANGL2, DPYSL5, NLGN1, ALOX5AP, UCN, OR2M3, CCR2, SLC2A1, RPL30, WIPI2, CHSY1, GOLGA3, RTL10, ELL2, TACR2, PLA2G4A, PLEKHA1, MUL1, KLHL20, CDH17, GBF1, KIAA0319, HSF4, HMGCR, PPM1B, NRG2, ARRB2, SLC25A13, CUL1, ACTN4, RARA, UNC13D, RPL34, GPD1L, LEP, NEUROD2, NKX3-1, GSTZ1, KRAS, PHYH, LZTS2, POLR1B, RPL7A, PIGG, NOS2, RSPH9, AP3B2, PAFAH1B1, CALCA, RHOA, ANP32A, H2BC15, PSMB2, ATP2B1, MAP3K14, RETREG1, MTOR, PGK1, SIX1, CMPK2, MAP3K13, NEU4, FOXA3, SLC10A1, ATP10B, CD2AP, ETS2, PRKCI, TTBK2, TSPO, VIP, CCRL2, ENTPD8, VEGFD, SNAPIN, UQCR11, CRTAM, SGMS2, ABCD4, SSH2, ZNF536, CD6, EID2, MAN2A2, DNAAF1, ARHGEF11, HUS1B, MDM2, SUMO3, LPCAT1, ANAPC4, IKBKE, UBE2D1, EIF2AK3, IGL, POLR2E, CALM2, SLC17A7, KCNMB3, NEK6, PDGFA, MARK1, CXCL12, CCL4L2, CALM1, KIF13B, ERN1, CLEC4D, NEURL1, CELSR1, MYD88, TRPV1, LRP4, THBS3, C3, MYH6, RPS9, RPS6KB1, IRF4, OTUD5, AKT2, LDHB, GNB5, BLOC1S6, TMUB1, IST1, FXYD2, CDC42EP1, PANK2, ABCC8, ATP6V0D2, SCAMP5, LAMC3, MYH9, CAST, JPH1, USHBP1, RPA1, PLA2G6, KIF18A, PELI1, JAK1, GP5, ME1, TMIGD2, DNMT3B, GADD45A, CCL26, NCKAP1L, KNL1, ZNF689, TOMM5, VAMP7, PRKAR1A, UBE2S, IGF2, SNAI1, ADORA1, SYT11, WNT1, USP8, NAA15, CALM3, RBPJ, RPS4Y1, PLXNA3, COX8A, CPNE6, ATP5MC3, CPLX2, MLC1, HNRNPK, TRPM4, KDSR, PSMD8, JUN, OVOL1, ASXL1, FGF23, LSM1, AGTR2, ERBB3, SPIRE2, NHERF1, PYCARD, MED1, GABRA6, NKAP, ITK, HCRT, NEIL1, HLTF, SYT8, CBX2, TRIP13, BOD1, CNTF, TFIP11, CHMP4B, KIF27, KIF1B, PCIF1, FLOT2, DHX57, ANAPC16, NXN, PIN1, TNFRSF10B, EPS8, NTRK1, ADRB3, SF1, LPCAT2, SCNN1A, IL2, CHRNB2, COPS4, AP1S2, PGLYRP4, AMH, IFI16, TLR8, PSMF1, GATA3, ATM, APOA1, FIP1L1, LRG1, NDUFC2, IFITM5, PTPRM, SCRIB, CCDC93, SIPA1, NDEL1, PSMB7, BCL3, PDGFD, ST6GAL1, SHC1, DNAJB1, FZR1, ANXA5, PROM1, AANAT, PSMD3, BCL10, CD84, EFEMP1, TF, VEGFC, CAV2, RPL3L, EIF2AK4, BST1, CYC1, PLXNB3, GNPDA1, XCL1, DLGAP5, SDHAF2, FADD, EP300, LDLRAP1, PLD6, CYP2S1, NOS3, H2AC21, SPPL2B, TATDN2, SLC4A7, GDAP1, CD1C, PEMT, CTCF, CSF2RA, NXT1, NDST3, UBE2J2, CHIT1, RAMAC, TNFSF11, UQCC2, RPS24, TERT, SLC40A1, MRPL52, CDC27, HEXIM2, APOBEC3A, EMID1, PEX14, ADIPOQ, LATS2, MPO, KCNIP4, PLXNA1, STARD3, TWIST1, PSMC6, GRIA1, CAV1, SEC14L1, RB1, TAF10, MAPK3, BCL2L11, NRSN1, NBAS, FOXN1, PMPCB, TJP1, TNFSF13B, ATP6AP1, SLC39A11, TRPC4, TUBA1B, CDC34, ZBTB21, RBL2, CD79B, C5AR1, ATP13A2, H4C2, CLSPN, EIF2B2, GGTLC2, BMP8A, FERMT2, FARP1, YEATS2, FRAS1, TLR5, IKBKG, EIF2S1, NDST4, RILP, HHAT, CXCL8, SURF2, AVPI1, NONO, GSS, DDX5, SIRT6, STXBP3, PCDHB10, DOCK9, UBA52, ESR1, RAC2, FFAR4, MYLK2, GNGT2, PSMA2, RPS17, AHR, ODAD2, DAND5, PLEKHG2, NTSR2, HLA-DPB1, IL4, MTF1, SYNDIG1, FMO1, DTNBP1, NRG1, PSMC5, GRM8, DMD, PLAAT3, MDK, CDK9, GAS6, STARD3NL, ALKBH1, EPS15, AK8, SLC6A5, GRIN2B, CDA, CXCR4, PTGER4, FOXF1, PITX3, NUMA1, ADCY4, SRD5A1, ITGB8, TMPRSS6, SLC35A5, RAC1, DUSP18, BMPR2, SOX10, CHMP3, NPY5R, NTF3, MESP1, RFK, AHCYL2, HFE, DSG2, FOXL2, IPO13, RCC2, TPP1, GAB1, METTL21A, SYT12, TAOK3, PSMB5, DNASE1L2, NOTCH1, GABRG2, SRI, IL5, SNX7, SERPINA10, NTRK2, CDC40, SHANK2, PSMC4, VCP, PDGFRA, GAL3ST3, MRM2, CAMK1G, DCUN1D3, AKR1C4, PLA2G5, IRGM, ACTG1, RAB14, RFWD3, KANSL1, APOLD1, TRMT112, FLT3, POU3F3, INSM1, PARK7, TTL, FOXL1, OLIG3, IL1A, TFCP2L1, ACAD8, ATF4, LILRB4, CDK5, RHBDD1, ZNF354C, BMP8B, CALR, RAPGEF2, C2CD3, DLG1, GPLD1, SART1, TFAP2B, HSPB1, SALL1, SOX2, SOX4, CDC73, IGF1R, ANAPC1, IL18, BAX, ING1, SULF1, GSK3B, SLC25A32, PPIF, TNNT2, NTRK3, MYO1A, PDX1, CXCL10, MIB2, TSG101, PPEF1, GNA15, CLK2, ERCC2, RASA2, SLC6A3, PTAFR, RPLP0, NKX2-6, CUX1, SPINT2, OAZ1, TERB2, LIN28B, AVPR1A, TEK, CTSZ, LSG1, HMGB1, DACT1, HIP1, KAT6A, MPIG6B, BACE1, GLUL, ARID1A, LRTM1, SYN3, LEF1, MGA, PDCD6, DCLK1, LBP, TSC1, PRXL2A, CTSA, UBE2B, BORA, SRSF5, SMARCB1, RELT, COL14A1, LAMP2, EIF4A3, GSPT1, ANKRD1, FOXP1, HCN1, HORMAD2, CPNE1, PRMT7, SLC10A4, TOMM22, MAP2K5, CD300A, STXBP4, G6PC2, ITGB1, CAP2, NDUFB7, TIMM22, MAOB, VAMP2, TAC1, NPR1, GOSR2, ADD1, PSMD11, PLCB2, KCNN4, PLEKHH2, PGAP3, BIRC5, TANC1, LPAR3, FOXO1, TIAM1, HECW1, ELANE, CRB3, CACNG1, ACSM6, PCDH15, BLM, NR3C1, H4C13, SCO2, CTNNB1, PPFIA1, IL3, UCP1, SERPINE1, SEMA4F, S100A9, EPHB3, NFKB1, NAP1L1, CARD9, EYA4, APOBEC3D, MSH2, ATP5PB, TEN1, DAB2IP, CDK5RAP2, PPP2R5B, LY6D, ADRA1A, PSG5, IFNAR1, STAT5B, ACTA1, PDIA6, CDH1, PSMA1, RPL21, GDA, SYPL1, TNFRSF13B, IL33R, TRIM11, LEFTY1, GMIP, RPS21, TNNI3K, HBZ, GNRH1, CXXC4, TERF2, TLR4, TICRR, GCDH, ADCY6, XPC, AGR2, KCNC1, HEXB, FSHB, EXOSC9, BIRC3, NDUFV3, ARG2, ULBP2, RASA1, ZFPM1, KL, VIL1, SEC63, EIF3F, RPL23A, RARRES2, IL3RA, ROCK1, CACNG4, POLD1, DNAJC24, STXBP1, AGPAT1, SLC13A3, CREB1, ABHD3, ATG5, SVIP, OSBPL5, ADAM9, GXYLT1, GAB2, CD74, PAWR, PGAM5, NME1, PLK4, UBE2N, CITED1, CSPP1, PRMT9, MAN2A1, CD2BP2, CXCR3, SLIT3, POLR2I, SDC3, ABCB7, CNOT4, APEX1, TMSB4Y, SNW1, AGTPBP1, NEDD4, FASLG, TGFBR2, CDH10, ITIH3, RPLP1, PTN, SMO, MCHR1, TBL1XR1, HSPA1L, MARS2, ARL5B, MC3R, SGPP2, HTRA2, KCNE4, PDS5A, AURKB, PSME4, LAMA1, RNF13, PON1, CYCS, GNAS, CEACAM1, CASP1, APOE, ADAM17, BRD7, EME1, CD8B, GPR171, CLCNKA, TBK1, CTNNA1, LDLRAD4, MSN, CACNA1C, MAD1L1, TRPV4, ABCG2, TTR, PDE4B, KDM2B, ADGRD1, AQP6, SYK, TRMT1L, PRKN, FGA, MRE11, ADM, ADRB2, ARID4B, CCL3L3, CD274, ELK1, PPP1CC, HCN2, ADCY2, FNDC3A, CYB5D2, BTN3A3, GTF2E2, TGFA, NECTIN1, GOLGA2, TBC1D4, DHFR2, RPL39, GRIN2A, APOL1, LRP1, ASPNAT, DCXR, MIGA2, F2R, JAG2, PPP1R8, LILRB2, ST6GALNAC1, GNPTG, RACGAP1, NFE2L3, CAMK2A, GRIK5, PTPRS, AMBRA1, AAK1, MAPT, SLC6A14, PCBP4, PRDM8, ARSL, NANOS2, SDHA, COLGALT2, TCAF2, DDX39B, IL6R, TGFB3, QTRT2, RAD52, DCP1A, RTEL1, DLX6, TBC1D20, JUND, TRIM28, PLA2G1B, AKR1B1, CASP2, CYP26B1, NEK9, ZDHHC5, IVD, MGAM, CARTPT, TRPA1, TNKS, PRKAR1B, HGF, ATG9A, PSEN1, EDN2, SLC26A3, GNA14, SMAD3, GRTP1, GRID2, ARFIP2, KRT40, SPOPL, PRKACA, FGFR1, JAK2, PPP1R3E, GRAP2, PRKCG, NSD1, SERPINA5, ERBB4, KCNJ2, TBC1D8B, LCAT, PSMD14, ESCO1, TESPA1, KCNB2, DCTN1, TNFRSF1B, ABL1, MAP2K7, SULF2, KRTAP4-4, KCNU1, TRIB3, NDUFS6, RPS27A, FAT1, FGF17, COL5A3, UCHL1, SPTA1, SLC20A2, EEFSEC, ZDHHC18, EIF4EBP3, THRAP3, PKLR, FCER1G, BMAL1, COX5A, SOSTDC1, GML, MAP2K2, VTN, SCN3B, VEGFB, CDKN1C, SEC24A, ANO1, SAMSN1, GSTO1, FOXC1, ATP7B, ESD, IFNA13, KDM6B, CTLA4, PIM1, WNT5B, IYD, MFNG, NDUFB4, ARPC3, TTC21B, RELA, USH1G, DGKZ, SLN, PARVA, KCNE2, RFC5, ABLIM3, ARAP1, KAT2A, NR5A1, EXOSC2, POLR3E, CYP21A2, HOXC6, CLTA, TAF3, EIF4G1, DLAT, POGLUT2, STEAP2, PRDM9, PRODH, LAMB2, HOXA7, PPP1R1B, COX10, EIF3E, NOD1, MLYCD, SPTAN1, MCM7, TBC1D15
Column: pone.0200003.s006.txt--Unnamed_80

Genes (1644): GCNT2, HECW1, HSPD1, FZD8, MAP3K2, EDN3, RAD50, SYP, CD86, KCNJ2, FGFR4, SEC24D, E2F1, INSR, ABHD2, RAB33A, ERO1A, CYP2C18, KLHL2, SLC17A4, ARFIP2, TSPYL5, F8, HLA-DRA, TBC1D26, RHBDF1, USH1C, TAF11, ABCC8, SERPINA5, GTF3C6, SLC16A11, SRI, SKP1, SLC4A7, GPC1, TNFSF11, LYN, NOXO1, RHBDD1, CNP, WNT11, GATA2, F2, BRSK2, NDUFB2, TNIK, ARL13B, ACTN2, FITM2, MTRR, NFS1, ZC3H12D, NASP, PRKAG1, TWSG1, SMAD3, KAT2B, CYP26B1, HRAS, CCR3, SNF8, TIGAR, FGD5, PRDM1, SCARB2, CTDP1, NEB, CREBBP, FBXW7, BUB1B, TOMM40, ORAI2, CYP4Z1, CKMT1A, TFF1, HRG, RPS5, ACP2, MICAL1, GSTO1, CYP27B1, BDKRB2, ZHX3, PPARG, RAB10, ENPEP, TSC1, EIF1AY, BAHCC1, EDNRA, GLI3, IFIT1, PTPRN2, DNAJB4, EPS15L1, CRYM, CFI, ROCK2, SPRY2, DDX42, AMIGO2, MSH6, GAMT, IGLL1, CLEC4G, TOM1L1, CNGA1, PSMD9, WIPF1, BPNT2, TP73, ISL1, FKBP1A, SMARCA2, CXCL13, RPS3, NUDT4, SLCO4C1, CREM, GRM7, SARNP, MGAT3, KHK, TADA3, NUP133, RPL15, FOXP1, DDX46, MIF, OGT, WDR48, RAB3B, CDC42EP2, CRB1, TULP1, BMPR2, TRAF6, IL18R1, SLC4A4, XRCC2, FBXO31, ARSF, DDB1, HES1, KRT31, HPCA, GABRR2, ABL1, KPNA6, SMO, SETD4, ATXN2L, SYN1, DIS3L, B4GALT1, CHRM5, NKX6-1, RAC1, RSPH1, SV2C, GZMA, SLC9A5, BRAF, RAB34, MED17, HNRNPA1L2, PCF11, IFNB1, PRKAR2A, LAMA5, EIF2AK2, NAA30, HNRNPA2B1, LLGL2, NDC80, UXT, KCNJ11, ATF3, ZWILCH, MYH9, WWOX, RAN, ZNF79, SFPQ, PRKACA, GAB1, ZNF16, EXT2, FGFR2, FOXA1, PTPRA, GTSE1, PAK1, CH25H, CDC42EP5, COA7, ARHGAP40, PRKAA1, MICALL1, N4BP2L2, PARD6A, TRPV4, STK3, FBXO45, CC2D1A, NR4A2, TSC2, COMP, SNRPD2, DACH1, ABCB4, ACVR2B, PPP1CB, CACNA1F, IGHMBP2, MYB, KIF26B, CAV3, PLA2G4B, ACD, TAF4, BBS5, TUT7, GPX1, IL10, GLRB, ATP6V1D, OLIG3, MED22, CREB3L2, SMAD6, ACVR2A, APBB1IP, SYCE1, SIAH2, CRTC3, FEZF1, DENND1A, STBD1, MYO10, PRMT1, PTN, PECR, F2R, METAP2, SUPT6H, ANXA2, PDE4D, ADAMTS1, RPL17, ACTRT1, NTF3, PSMD10, BMPR1A, SCN1B, EGF, CCND2, TIMP2, PTGS2, MMD, CDK1, STAT3, MEGF8, COL2A1, TSEN2, CD36, NHLRC1, CITED1, CNOT4, CAB39L, TSN, PCSK1N, P2RX2, RHOT2, ILF3, AURKA, VPS52, MYLK2, KMT5C, CNTN1, GPR78, CALD1, SMAD1, P2RY2, SNX9, USP26, SLC27A5, MRPL12, TAP2, EPHA1, CHGA, MELK, COL4A1, ACADL, ASPDH, RPLP1, ZFYVE27, NMUR1, SCARB1, THEM5, RAD1, ADAM19, SERPINB10, KCNB1, SRC, CTSH, DSCAM, SFTPD, CCL7, GYS1, HAL, INSRR, KDM8, FARP1, RB1CC1, CD1D, CACNA2D4, POC1B, LRRK1, KIF5B, ESPL1, ASCL2, BMP7, PRKG1, KRTAP4-4, CUL4B, HLA-DQB2, FZD6, NCBP1, HSPA5, TNN, SPDYA, ATP6V0D1, INHBA, FGF14, P2RX7, EPHB2, MC2R, SLC1A4, FGF17, H3C12, TERF2, EML2, CCL3, PDGFRA, TRIM26, CDK5RAP2, ATAD1, SYT4, LLGL1, SUN2, H2AC12, ATP1B4, CASP3, ID4, PCNT, FHOD1, STYK1, NPSR1, REEP3, TRMT61B, ZNF224, ABCE1, BCL2, RHOA, SREBF1, RPS13, NME2, SPATA7, CREB3L4, CADPS2, IL4, VCAM1, VSNL1, C2CD5, HLA-DMB, PRKCD, DEGS1, MRPL24, NRN1, LDAH, H4C5, ATP1B2, NEK11, NETO1, ARHGAP11B, CXCL6, PPID, PSMD8, PRPF8, RIT1, BBC3, LRRC4, COL21A1, DSC3, PIGK, BIRC6, BBIP1, HLA-DMA, NPR2, NRG4, ALDOC, PRPF38A, EXOSC3, SCN2B, POU3F2, LIPM, RASGRF1, TBXA2R, HK1, ZFHX3, TIMP1, TGFBR1, GABRB3, TTLL8, CYP26A1, MBD3L1, ZNF280A, CKAP2, TTYH3, PAFAH1B1, H2BC14, NTRK3, ARHGAP35, SPACA1, CHKB, TLE4, YWHAH, AKR1B10, CXCL8, LEPR, RPL10L, CTSB, YBX3, SLC24A4, RIC3, DYSF, INO80, HTRA3, FBXW8, EPC1, MLH1, DAG1, PARP9, PLAG1, CDKN1A, CCR5, FGB, CNOT1, ARF4, DYRK1A, PTK2B, PDX1, TRAF2, BHLHA15, DUSP1, NFKBIB, LEF1, PRKCE, PIGV, MED13, FLRT1, CD1E, NUP37, BTG2, DCTN5, MYLK3, CRKL, SMARCD3, PRKCI, AZU1, TRIM28, CATSPER1, DDX4, CXCR2, CHCHD10, SRPRA, LNPEP, SIX4, PSMD4, DAP3, GH1, TRPT1, QPRT, SLC7A5, CBLB, ERCC5, DLC1, SHROOM3, RAB27B, MKKS, PLG, CNPPD1, SP140, SLC26A2, SORT1, SLC7A2, SLC20A2, KCNH5, SMAD7, KCNQ1, CEP76, SPAG5, ADAMTS12, NRF1, SDHC, NCK2, DYNLL1, ATP5F1E, TCF3, LASP1, ANGPTL3, CLVS1, RASAL1, TRAPPC8, HACD3, AKT1, POLR3B, TSEN54, RAPGEF3, BAG6, PIAS1, HAS2, KAT5, SIRT4, SELL, SMC3, PRM1, HLA-DQA1, ACER3, PLCB1, MUC1, PPP2R3B, RPS15A, PPARGC1B, CNGA3, PSMB10, PLAUR, CACNG6, NCBP2, USP17L5, NCOA3, NSF, GABRR3, SNRPA1, CSK, CAMK2D, CA3, STX1A, ATP8B2, GHRHR, IGF1, CPNE1, PSMB11, SIRT7, SMARCB1, RRAD, FAAH, GATA3, ABAT, CCT3, CPEB3, S100A9, NUCB1, VPS25, RPL24, DUT, RIPK2, BMP6, RPL36A, TPCN1, PPP2CA, ST8SIA2, CD247, SRSF6, EIF5, DNER, CHMP3, CHRNB2, TUBGCP6, PRKN, PRMT2, SNCA, SLK, SDC4, SIN3A, GAD1, CDC42, ISCU, IDH3B, BAIAP2, PRKRA, PSMC4, NODAL, GLS, INPP5D, ADI1, PLXDC1, CCNC, KIF4B, SETD2, FGFR1, EIF3G, UBE2D2, SIGIRR, CLDN5, IFNA4, HLA-E, SLC6A4, SKI, TAL1, GPD1, KDELR1, PRKD1, NDUFS8, SFRP2, CD8B, ESR2, A1BG, PRKACB, MUL1, CRHR2, SH3GL2, NEURL1, CNGA4, DCC, CCN2, DENND5A, DHFR, PCARE, LIN7A, AKAP5, XBP1, RORA, IL9R, KRTAP9-7, ZNF622, WNT10B, RILP, SLC16A5, GSK3B, SNCG, CCR7, TLE1, UBC, ROCK1, SPP1, HSPA1A, TET1, ELP4, RB1, RDX, TIMM21, FBXO8, ARFRP1, TRIB2, LITAF, ITGA10, SLC38A11, MRPL37, HMCN1, MMP14, PSMC6, RPS28, IGFBP5, RPSA, PSPN, HEYL, EXOSC6, SLC11A2, AMFR, PFAS, NET1, TMED10, FUCA1, NUP153, UBE2D1, RIDA, REV1, UNC13D, F13A1, CPNE3, VWF, ATP5MC2, POLD3, STX7, CXCL5, SPTBN5, DRD2, NOD1, PKP2, CACNB3, RARG, STK10, OPHN1, RGS21, WNT5B, BMP10, RAB6C, ERBB4, KIF4A, VASP, CATSPERD, MXI1, RARA, ANKLE2, SMPX, HSP90B1, CELSR1, HUS1, WNK4, KRT75, HOMER1, WDR75, SMAD2, PACRG, PPP6R3, NR0B1, PUS10, MAP2K6, PCDHB6, CLASP1, IL5, EZR, PDCD5, CRACR2A, C5AR1, FABP4, WLS, SMG8, STRA6, DDX28, CTSS, TNFRSF11A, TLR9, PIGC, ARFGEF2, AP2S1, HLA-G, TFAP2B, PRICKLE1, RPL3, BARHL1, CLOCK, OTUD7A, IFNAR2, LTA, P4HA2, DYNC2LI1, DPH3, FES, MRPL38, SCARA5, VEGFB, EPCAM, ADAM17, UGT1A10, CRB3, THBS1, ZNF350, FFAR2, CNIH3, WNT9B, RPL19, DKK2, TARBP2, HSD17B7, HNRNPU, DACT1, HFE, SST, SLC8A1, DNM2, PSMD12, SFN, SLX4, SKIL, MAP3K5, NDUFS2, SFRP4, UGT2B4, CD2AP, COX6B1, INHBC, FGF12, LRP5, AP4E1, MAD2L2, ADCY5, MAP2K2, NUMB, SLC25A22, CFC1, TOPORS, CTTN, GABRA2, PLA2G1B, NAP1L5, STXBP3, POLR2F, NCKAP1, PINK1, SDC1, SLBP, PSPC1, UBASH3B, IL20, NPR1, FLT3, CLU, MTIF3, APOA2, SMAD4, SULF1, DHX8, RBMX2, SMPDL3A, ATP8B1, GNG12, CAMSAP2, OXA1L, CDC25B, POLD2, ACTL6B, GALC, ZNF536, MCRS1, CSF1R, MYO1G, TEX14, UGT8, NEDD4L, NR1H2, BSPRY, AP2M1, INCA1, PTGS1, CSPG4, CYBA, CACNG7, EDEM2, ATP2C1, CPEB2, IFNL1, CLASP2, MDFIC, APP, CXADR, CD300A, PSMB8, ABRAXAS1, TFB1M, IGFBP3, MMUT, PLXNA2, PCOLCE, SSX2IP, NPHP3, SHMT2, C5, MAGI2, OR13C4, TLK2, NUP107, PLB1, C4B, RGN, CSNK2B, FRS2, MTERF4, LRAT, RBM15, H2AB1, PKNOX1, MED4, IL6ST, RPGRIP1, MSTN, MB, PEX13, CLIC1, ALPG, MBOAT1, BMP4, ADPRM, SLC36A4, PKD2L2, CCDC40, SPTA1, SNRPB2, RNASEL, LRP6, SYT16, MAPK11, ADNP, FOXO4, OAS1, LCP1, FZD7, STK26, MAN1A1, SOX14, SDHB, SLC30A4, PSMB3, ACADVL, ENPP1, TBC1D4, KLF10, RDH12, NDST2, JTB, CD34, IL12RB2, GFPT2, PLAAT3, COMMD6, UCHL1, ERFE, CCL2, USP46, BIK, PIK3R1, GAS6, SMURF1, ADGRL3, CEBPB, OR3A1, AKR1C2, FOXJ1, OR5K1, PTK2, TFIP11, AKR1C3, CFAP126, NUP205, PIK3C2A, IFT27, DPF3, TNFRSF14, DEDD2, EPO, LRRK2, FABP1, MCOLN1, CAV1, PTGER3, PDE8B, KLF5, COPS5, PUM2, P2RX1, MRC1, IL27, TICAM2, HS3ST6, GRIA1, KIT, GUSB, SPATA31D1, ELOVL6, RFC3, TNNI3, ATP2B1, SLC39A12, CUL7, AKAP1, SGK1, SLC25A6, KCNJ6, TCP1, UQCC3, CBLC, PADI2, CCNA2, GHRH, HSPE1, FAM9C, KIF3B, UTP20, ILK, CCM2, PTPRM, HMGCL, PAQR8, PACSIN1, WNT10A, CFL2, ATOH1, ATP5F1B, RSPO2, RDH16, CD3E, S1PR1, MLNR, IFNA2, GYG1, SNX27, MCPH1, MOB4, RSF1, MAP2K7, PKHD1, ATP2B4, MAP3K7, MAVS, BAD, HERC5, TLN2, CASP8, SUN1, AHR, WNT3, RAB3GAP1, APOB, NDUFV3, MRGPRE, UQCRHL, TRIP13, GPR152, TEK, BHMT, PPP2R3A, OTP, MECOM, PPP1R3D, NUP54, WWC1, CDCA8, HAO1, NUAK1, CDK5, AVP, GRIA4, PLEKHO2, SATB2, ALG2, RNF4, AURKAIP1, PTH1R, PPP2R1B, MAPKAPK2, SLC7A14, HSD3B1, TTLL1, NDUFAF1, PTCH1, TINF2, EYA1, PTEN, MPO, NEXN, NME5, GLMN, TMEM178A, CCL5, CORO2A, FOXP3, ENO2, TLR4, BORA, NEK6, LRP1, ATP6V0A2, NKX2-1, GRIN2C, PDK3, GPAM, FGG, SPINK6, NOS3, FSHB, IFNG, CLCN7, AP1B1, NKX3-1, USP2, SLC23A2, CACNA1B, ABCB11, CALM3, ERBB2, LY9, HOXB2, PPP1R9A, CHAMP1, ELOVL1, CASP14, SOD1, SPTBN4, CDK16, CERCAM, TSKU, DAZ2, HSPB1, SIRT2, RAD23A, DCK, COX7A1, UBE2J1, SYT6, SYT9, TRIM37, CD276, ADORA1, AGTPBP1, PRDM16, CADPS, WNT5A, DLG4, ATP6V1H, TENM2, KPNA1, MTF2, ESRRA, MRPS17, PSAPL1, KY, PBLD, SLC12A5, POLR2J, RBPJ, FN1, TRAF3, C1QTNF3, SULF2, ITGA2, LIMK1, TBX20, CEP72, BBS2, CCN1, PIDD1, RPA2, KCNH3, PKD1, PIAS4, CYB5R3, CNOT6, GJA8, CYP1B1, TPR, HES5, MMP26, AP5S1, RAB5A, CDC25A, MID2, SLC27A4, SLC32A1, FZD10, CHCHD6, THBS3, PTPN2, PROM1, FCN3, PAX1, ADSS2, PHKB, RP1, ASS1, JAK2, ACTA2, FKBP1B, STOML2, HPS6, WIPI1, CDX2, ACTN4, GMCL1, PCYT1B, CHAF1B, NFAM1, PSMA2, ONECUT1, RXRA, ERCC1, MYOM2, PRDM2, MT1G, STC1, NCOA6, ZNF141, ITGA5, C1QB, ZDHHC7, SMPD2, NBN, STIL, MALT1, PLEKHM1, COX15, ALDH3B2, SCAMP4, FZD9, SLC25A5, SLC39A3, ACSL4, EFNA5, PRMT5, BIN2, PTCH2, TFDP2, IL23A, NHERF4, FLOT1, PIK3CB, RANGAP1, DNM1L, ADIPOR1, GLI1, MOAP1, NPPC, TBCA, FTMT, OGG1, ZNRD2, SACK1D, MAP9, NOD2, OPN1LW, JAG1, TBX18, BLOC1S1, TFAP4, IFNW1, CXCR3, VIP, PSMD6, SLC6A19, DTL, RPLP2, OVOL1, CREB1, DRC1, NDUFA13, METRNL, LRRTM1, CCL3L3, GRIK2, IFNA6, UTS2R, MED1, DNAJC5, BMAL1, SLC35C1, HNF4A, PRPF40B, UQCRB, LCE2D, CXCL16, SIAH3, GNPNAT1, WDPCP, UBR5, BCL11A, S100A7, CR2, SNAI2, CDH17, ACSL5, RPS21, PTTG1, MAN2A1, STAT5B, LGI4, PIK3CA, GRIA2, VAV2, SORBS1, SERPINF1, IL1B, RPS9, TP63, SLC9A3, ATP8B3, OXER1, PRG3, CNTNAP1, MCM3, ADORA2B, CLCN4, MSH2, RPL27A, DST, PPP3CB, UPF1, EGR1, SLC8A3, PPARGC1A, TBX21, H1-3, SLC2A4, AKT2, FAM20B, COA1, HDAC3, CCL4, WNT6, TNP2, SSR4, PLCB2, AOX1, SEC24C, TMED5, AIDA, CPEB1, ITGB3BP, PLCD4, SLC10A3, SLC25A52, H2AX, ZC3HC1, MMP1, PIM2, IL6, VAMP2, CANT1, MOS, PLN, PDE6A, ZBTB1, SNW1, FARP2, SLC6A17, AIMP2, CNOT2, BAMBI, BBS1, FGF8, PIAS2, XRCC3, HDAC2, LTB4R, CORO1A, PRKAR1B, KLHL9, CD44, NR1H4, MEIS3, ERCC6L, CCL19, EP300, ARL6, ZDHHC2, GOLGA7, CDC23, AXIN1, PID1, USP33, DNAH2, SRSF5, GAL, JUNB, STAT1, VMP1, CEP57, HTR5A, DENND6B, DLAT, RAB22A, SEMA3E, IKZF1, AQP8, ABCA1, RAD51, PIP4K2C, SLC25A23, TICRR, COL1A1, BAG4, KIF14, SIK1, PSME3, CYP17A1, POC1A, CCKAR, PDPK1, FOXI1, SUMO1, GTF2A2, MPC1, ZP4, MRE11, NRG3, RPS27A, RORC, GDF7, PDGFB, RNASEH2A, KCNF1, DHCR7, PICK1, PDE3B, CYP26C1, TGFB1, BAX, CIB4, RBFOX2, JCHAIN, SEMA3D, GLRA1, NOG, ALDH6A1, POU4F2, NUP93, ZNF335, RBP4, MRPS31, OR5M3, RAB29, TRIB1, ZC3H12A, VPS37C, ANO6, XIAP, TUBB3, DOC2A, HOXA6, B3GALNT2, EXOC8, BMP5, BMP2, RND2, CPAP, PRKCB, ADGRL1, SPINT1, AMY2A, WIPI2, IL18RAP, KMT2E, SHH, CFH, CCL20, SOS1, LPIN2, MAPK3, KCNMB3, BCL10, IL2, POLR2I, POLR2B, TCF7, TRAF7, PDYN, KHSRP, ATCAY, TPX2, FCN2, DUOXA2, SLC25A11, H6PD, PSMG2, CAMK1D, TRIB3, CROT, HGF, ATP6V1E2, PKD2, AQP9, MARK1, KCNE3, CDON, SPINK5, PROX1, IST1, CDH5, GPER1, SLC16A8, PSMD7, CRY1, HSF1, LGMN, ANK3, PIP4K2A, RPS15, ALOX5AP, AGO3, MED25, SERPINH1, SMC4, NFRKB, SERPINE1, CERT1, KDM5B, ENG, CD84, OR8B8, AIPL1, TAF9B, DTNBP1, NPW, CNOT12, AGT, SMC5, MPDZ, H2BC13, UGGT1, PYCARD, CCNB1, H3C14, VAV1, LIMS1, POLR2G, PLXND1, PSMB1, RIMS3, PIK3R5, DPYS, H2BC12, KCND2, VPS4B, CFL1, PCSK5, GFI1, NRARP, ACOX2, NPAS2, AFAP1L2, CXCL9, CSNK2A1, RAD9B, RDH10, EDN1, GJA1, MAPK14, NLRP3, PPAT, NCOA1, ELP3, CHMP2B, TIPE2, ADSS1, DRGX, ARHGEF11, IL2RB, SLC25A13, PHB2, TNFRSF21, OMD, TMOD2, PDPN, PSMB2, AQP1, GCNT1, KCNH2, RRAGC, INS, NDUFA1, SMAD9, ANG, TEN1, RYR2, RPA1, TREML2, IFITM3, CX3CL1, EXOSC5, DUSP10, SLC14A2, CPLX2, IL2RG, AURKC, HHEX, SLC8B1, H3-3B, GTF2H2C_2, OR14C36, ARL3, PRKCA, P2RX3, ADAM33, GCDH, SIX1, SLITRK6, PLA2G4A, ZP3, KCNQ2, OR2A12, FGF10, MTOR, PIM3, SCNN1D, CACNA2D2, TH, NDUFV2, DGKG, ANXA1, INPP5A, PIH1D1, FOXC2, MEF2B, BRCA2, ST14, CD207, ITGA6, PSME4, ZP2, IHO1, NEU4, IRS2, EIF2S1, IFNA5, PPP2R5C, DNASE2B, MEIS2, CBX5, HLA-DRB3, RIPOR2, CTNNA1, FOLR1, DENND4A, PIK3CG, CHIA, SDCBP, CCL24, MLST8, LHB, YWHAB, INPPL1, ATP5PD, PSMD2, CLTC, TRMT112, ATP1A3, GNAS, RPL5, APC, BRCA1, DRAM2, TRAPPC1, PEX14, CCL14, WNT1, OGDH, RAC2, KMO, AMH, CALM2, RNF152, C2CD4B, TRIM27
Column: pone.0200003.s006.txt--Unnamed_81

Paper: PMC6049916 (part 27 of 145)
